Paper: PMC4663489
Gene lists read by software from the paper's tables and supplementary files (Rummagene). Names were converted to human gene symbols, whatever the organism studied; row order is not kept.

Column: srep17228.nxml--Taget_Gene
Caption: qScript cDNA synthesis Kit (Quantas). Real-time PCR was performed using the specific primer sets (**Table 1**)  Primer sequences for quantitative RT-PCRGRP78ReverseGRP94ERdj4XBP1GAPDHActin
Genes (5): DNAJB9, GAPDH, HSP90B1, HSPA5, XBP1
